Paper: PMC4719745
Source: Rummagene, which extracts columns of genes from supplementary tables. Genes are given as human symbols even where the study used another organism, and not in the table's order.

Column: 12859_2016_886_MOESM3_ESM.xlsx-Nodes_Affected_Network-SYM
Genes (312): BMX, HLA-DRB1, IKBKG, MLLT3, GABBR1, NOTCH3, SATB2, VDR, RELA, PLOD2, MLH1, FLT1, JAK1, CD19, NUP210, TLN1, PRKACB, IFITM1, RACK1, HDAC1, JAK3, TNFRSF1A, PTK2B, NOS3, LMO2, AHR, PDIA3, WDR20, YWHAQ, CARM1, WARS1, HSP90AB1, SIAH1, TSHR, GSK3B, HAX1, GRB2, KPNA6, PSEN1, PLAUR, STAT5B, ATP2B1, ADRA1B, SUMO1, ELP2, PTPN2, SMAD3, VIL1, SMAD2, IL7R, AKAP13, TAPBP, UBE2I, SP3, AKAP9, FGF1, PSMB8, ATXN1, AR, S100A11, CREBBP, PTK2, PPBP, CCNT2, PDGFRA, TIMP1, PTMA, CTSH, ATM, CASP1, GTF2I, HDAC2, PI3, KDR, FADD, LCP1, NR3C2, EPB41, ACADM, CD5, GNAQ, LCN2, IRF1, KLF5, RUNX1, CSTA, NEDD4L, RUVBL2, PLCG1, SMARCB1, CAV1, NLK, STAT5A, ACTN2, VHL, GUCY2C, COL6A3, THRB, HDAC5, ACTA1, FGFR4, MTOR, ARHGDIA, SRC, CHD1, PRKCE, ITGB3, UGDH, JUN, HIF1A, IL2RB, NR3C1, YWHAG, DNMT1, DISC1, USP46, ZNF467, HLA-DRA, IGFBP5, ABL1, PSEN2, PARP1, MYC, PRKCD, CALM1, KAT5, AKT1, PLAU, SIAH2, PSMB10, TGM2, PECAM1, SRI, CD40, DMBT1, PPP1CA, SP1, BLTP1, TBP, PRKACA, SELENBP1, ESR2, GCA, SYK, CCL20, ERBB2, APC, SLC16A1, BCL3, TNIK, SMAD4, PXN, YWHAZ, JUP, KPNA1, STAT3, MTMR11, MUC1, AP3B1, PIAS1, CTNNB1, FRYL, ABCB1, LZTR1, CORO1A, EEF1A1, SMARCA2, KDM5A, PIK3R1, ATF5, TAP1, EGFR, PSME2, ESR1, TERF1, GRIN1, ABCB4, RNF11, NCK1, FN1, TEX11, RBPJ, MMP12, HLA-DRB3, FOS, SERPINA1, SMC3, NCOR1, MAPK1, PKN2, UBD, LYN, PHLPP2, PJA2, RMND5A, CALR, TP53, PRKCA, HDAC3, HLA-DMA, SMARCA4, MYB, CD79A, CD53, PCK1, RB1, HDAC9, POU2AF1, RXRA, VIPR1, UBC, CD27, STMN2, EXPH5, SIN3B, CAST, CDK9, SEMA6A, GATA2, SOS1, TRIM28, PIM2, CDK1, AFF1, ARID5A, THBS1, CEBPB, KMT2A, TRAF6, ATF4, H2AX, PRMT1, CEBPA, NRIP1, ISG20, CD55, RHOA, HCLS1, PTGDS, KAT2B, PTPN6, MXI1, BCAS1, RGS3, TNFRSF1B, FBXW7, NCOA1, ESRRB, LRP2, THRA, ATF2, CCR5, GRK2, UBE2L6, SUMO4, IL6ST, SLC4A4, HLA-DRB5, CREB1, PPARG, BTK, FYN, EFNA1, ITGB1, CASP3, MEP1A, NMI, CSE1L, ACTN4, SUMO2, JAK2, NCOA2, NHERF1, EIF2AK2, TERF2, BDKRB1, TGFBR1, CCR1, EP300, GUCA2A, TRAF2, CKB, TRADD, HMGA1, APP, LCK, RSBN1, STAT1, ANK3, BRCA1, NOS2, PSMB9, NFKB1, FKBP1A, FHL2, PTPRR, STAT6, CCNT1, PTPN11, CELA1, CLU, POMC, RASSF1, FLNA, CAPN1, RARA, CDS1, USP15, SIN3A, E2F1, TAP2, SMAD9

Column: 12859_2016_886_MOESM3_ESM.xlsx-Nodes_Unaffected_Network-SYM
Genes (303): KAT2B, MTOR, TERT, HSPB1, SUMO1, HNRNPD, HSPA5, PLG, EIF4A1, PPARG, BAG6, GABARAPL2, H3C1, EIF2AK2, HIPK2, MEPCE, PTGES3, SMAD3, ZNF148, FBXW5, MLH1, YWHAZ, PDGFRB, BRD7, CDK2, MAP3K7, PXN, ENO1, E2F1, ARNT, CDS1, TMED7, PIK3R1, TGFB1I1, EPRS1, UBC, PAPSS1, AGO4, EP300, RB1, CTNNB1, DNMT1, TSHR, MAP1LC3B, HNRNPR, SERPINB5, CTSE, AR, GSK3B, HDAC5, SLC9A1, CLTC, IKBKG, CAD, SMAD9, ANK3, MYB, IL6ST, IGFBP3, DDX5, SUZ12, MET, RECQL5, H2AX, ELAVL1, CEP350, SQSTM1, MAP1LC3A, ERBB4, TFF1, BRD2, YWHAG, YBX1, SRC, HSP90AB1, SP3, TLE1, BNIP3L, ITGA4, TRA2B, H3-4, HSPA4, SYNPO, PINX1, TP53, BCAR1, WDR48, AKAP13, WNK1, STAT6, MAP3K2, ARHGEF17, SUMO2, ITGA5, TGFB1, CEBPB, NCK1, IARS1, RUVBL2, PDPK1, MAP3K5, CREBBP, GRB2, KDR, APP, H4C9, ATR, EED, OPN1LW, EZH2, PPP1R12A, CDK9, CHD1, KDM5A, DDX1, UPF1, UBXN4, GNAQ, ERBB2, RMND5A, EXPH5, RPS3, TRIM28, VDR, BAD, CHUK, KAT5, ESR2, ACSL3, PRKACB, PDE3A, TRIM21, KCTD12, ATP2B1, TRAF6, SDC2, RBBP4, RARA, UBE2I, MAP3K3, IRAK1, WDR5, FOS, PRKACA, DISC1, APC, HDAC2, BPTF, FES, RGS3, EIF4G1, IKBKE, SHC1, NUCLEOLIN, UBE2D3, IKBKB, PLOD2, HNRNPC, SFN, EPB41, JUN, PRNP, CBFB, CALM1, SERP1, RPTOR, HIPK3, AHR, STAT3, CREB1, HSPA1L, CLIC4, MEF2C, SMAD2, YWHAE, TGFBR1, PABPC1, PIN1, SMARCE1, CANX, MAPK13, MCC, HSF1, PCBP1, BRCA1, XRCC6, TSC2, NCOA3, TBP, PARD3, CARM1, CDK4, PRKAB1, PRKCI, TERF2, PARD6B, BRF2, HSPA8, HDAC4, PSMB9, NCOA1, ESRRB, MTHFD2, TNPO1, NOXA1, STMN2, PIAS1, NKX2-1, PTPRR, STIP1, VCP, CCN2, TUBB, SOCS3, FLNA, HSPA9, DDX17, ATM, COL5A2, SSR1, PSME3, SREK1, RXRA, F13A1, PJA2, NR3C1, AGO1, MYCBP2, NR3C2, COPS5, HSPG2, EIF1AX, LGALS9, PRMT1, AKT1, FKBP1A, H3C14, MYOF, FOXA2, MED15, RO60, HSP90AA1, CHD3, TERF1, GAPDH, PTPN12, AHCYL1, PRKAR1A, GABARAPL1, CCNE1, PARD6A, THRA, UBE2D1, RPS6KA5, HSPD1, THRB, ANPEP, YWHAQ, ADAM22, RUVBL1, RACK1, YY1, ESR1, PABPN1, PPID, MARK4, HDAC1, VHL, SLX4, NCOA2, CASP3, PTP4A2, BUD23, DYRK2, CIAO1, TIAM1, HNRNPA1, ABL1, EEF1A1, SSRP1, GTF2F2, NCOR1, PKN2, SFPQ, NR1H3, EGFR, SRRM2, NBN, ANXA5, NPM1, ARF4, RAB2A, MARK2, CAVIN1, FN1, VCL, CDH2, CD44, MAPKAPK2, PARP1, DPYSL2, ANKRD11, SEMA6A

Column: 12859_2016_886_MOESM3_ESM.xlsx-Size10_Aff_Ov-SYM
Genes (10): CKB, HLA-DRB1, STAT3, UBC, CEBPB, HLA-DMA, KLF5, MYB, SLC16A1, UBD

Column: 12859_2016_886_MOESM3_ESM.xlsx-Size10_Aff_Comm_CD-SYM
Genes (10): MYB, PSMB8, PSMB9, KLF5, SRI, KDM5A, CEBPB, STAT3, TAP1, ESR1

Column: 12859_2016_886_MOESM3_ESM.xlsx-Size10_Aff_Comm_UC-SYM
Genes (10): STAT1, CAST, FYN, CAV1, NOS2, ABCB1, CD55, DMBT1, ATM, GABBR1

Column: 12859_2016_886_MOESM3_ESM.xlsx-Size10_Unaff_Ov-SYM
Genes (10): NCOA3, NCOA2, ABL1, YWHAZ, SYNPO, SFN, ARHGEF17, CREB1, HNRNPR, MYCBP2

Column: 12859_2016_886_MOESM3_ESM.xlsx-Size10_Unaff_Comm_CD-SYM
Genes (10): NCOA3, ABL1, ESR1, KDM5A, HNRNPR, NCOA2, PTGES3, PPID, CREB1, SP3

Column: 12859_2016_886_MOESM3_ESM.xlsx-Size10_Unaff_Comm_UC-SYM
Genes (10): SREK1, FN1, CD44, PLOD2, TNPO1, GRB2, IL6ST, MYCBP2, HNRNPA1, PTPN12

Column: 12859_2016_886_MOESM3_ESM.xlsx-Average_Aff_Ov-SYM
Genes (29): PSMB8, CAV1, CEBPB, PRKACA, LCP1, ATP2B1, ABCB1, STAT1, SRI, KLF5, SP3, PSMB9, PSMB10, NCOA2, PSME2, DMBT1, TAP1, RSBN1, SLC4A4, STMN2, NOS2, ATM, KDM5A, IL7R, CALR, MYB, ESR1, GABBR1, STAT3

Column: 12859_2016_886_MOESM3_ESM.xlsx-Average_Aff_Comm_CD-SYM
Genes (31): PSMB9, NOS2, LCP1, ABCB1, SP3, PRKACA, GABBR1, AKAP9, SLC4A4, CAST, CALR, PSMB8, STMN2, STAT3, SRI, ATP2B1, MYB, RSBN1, KLF5, HCLS1, CAV1, IL7R, CASP1, ATM, STAT1, DMBT1, CEBPB, ABL1, NCOA2, PSME2, TAP1

Column: 12859_2016_886_MOESM3_ESM.xlsx-Average_Aff_Comm_UC-SYM
Genes (24): ATM, TAP1, STAT1, PKN2, PSMB9, NOS2, MYB, CAST, DMBT1, CEBPB, PSMB10, CALR, HCLS1, NR3C2, CAV1, KLF5, SRI, STAT3, GNAQ, ABCB1, TGM2, SP3, PSMB8, NCOA2

Column: 12859_2016_886_MOESM3_ESM.xlsx-Average_Aff_CD_not_UC-SYM
Genes (12): CASP1, GABBR1, SLC4A4, ATP2B1, IL7R, RSBN1, PSME2, AKAP9, PRKACA, ABL1, STMN2, LCP1

Column: 12859_2016_886_MOESM3_ESM.xlsx-Average_Aff_UC_not_CD-SYM
Genes (5): GNAQ, PKN2, PSMB10, TGM2, NR3C2

Column: 12859_2016_886_MOESM3_ESM.xlsx-Average_Unaff_Ov-SYM
Genes (31): CDS1, PTGES3, BNIP3L, NBN, SYNPO, NCOA2, PRKAR1A, PTPN12, SREK1, AKT1, CD44, HSPB1, ARF4, TNPO1, PRKCI, BRCA1, ABL1, HNRNPR, SP3, IL6ST, PKN2, FN1, CREB1, MYCBP2, PABPC1, YWHAZ, MAP3K7, CCN2, NCOA3, MYB, EGFR

Column: 12859_2016_886_MOESM3_ESM.xlsx-Average_Unaff_Comm_CD-SYM
Genes (31): SREK1, PRKAR1A, ABL1, CDS1, MYB, PKN2, FN1, CD44, NCOA2, AKT1, CREB1, PRKCI, HNRNPR, BAD, PTGES3, YWHAZ, EXPH5, MAP3K7, ARF4, TNPO1, BRCA1, NBN, CCN2, SP3, BNIP3L, IL6ST, PABPC1, HSPB1, EGFR, NCOA3, PTPN12

Column: 12859_2016_886_MOESM3_ESM.xlsx-Average_Unaff_Comm_UC-SYM
Genes (26): PPID, SREK1, FN1, TNPO1, CD44, PTGES3, SP3, MAP3K7, CCN2, ESR1, PTPN12, PABPC1, MYB, ARHGEF17, MYCBP2, PRKCI, NCOA2, PLOD2, KDM5A, SFN, CDS1, BRCA1, HNRNPR, PRKAR1A, IL6ST, NCOA3

Column: 12859_2016_886_MOESM3_ESM.xlsx-Average_Unaff_CD_not_UC-SYM
Genes (12): YWHAZ, EGFR, AKT1, EXPH5, PKN2, BAD, ABL1, CREB1, NBN, BNIP3L, ARF4, HSPB1

Column: 12859_2016_886_MOESM3_ESM.xlsx-Average_Unaff_UC_not_CD-SYM
Genes (7): PPID, ARHGEF17, ESR1, PLOD2, SFN, KDM5A, MYCBP2

Column: 12859_2016_886_MOESM3_ESM.xlsx-LE_CD_A_MAPPED-LE_CD_A_SYMBOL
Genes (79): TAP1, PSMB10, ISG20, CALR, S100A11, LCP1, POU2AF1, PSMB9, PI3, FLNA, NUP210, UBE2L6, CTSH, STAT3, ATF5, LMO2, HLA-DMA, TAPBP, NMI, TIMP1, CD53, NOS2, ATM, PTGDS, CD55, PRMT1, SERPINA1, JAK2, PECAM1, CD27, IL7R, EPB41, CCR1, HAX1, LCN2, MUC1, CASP1, CLU, CAV1, STAT1, IFITM1, PDIA3, HSP90AB1, LYN, PLAU, ARHGDIA, PPP1CA, HCLS1, CD40, PIM2, HLA-DRA, IRF1, RUVBL2, COL6A3, SMARCA4, H2AX, TAP2, PSME2, ARID5A, SMAD3, TRIM28, CORO1A, CEBPB, PPBP, TNFRSF1B, TGM2, IGFBP5, WARS1, CCL20, PSMB8, RGS3, MMP12, CSTA, ATF4, TLN1, HIF1A, NOS3, CD79A, FHL2

Column: 12859_2016_886_MOESM3_ESM.xlsx-LE_UC_A_MAPPED-LE_UC_A_SYMBOL
Genes (77): TP53, LCP1, KDR, IL2RB, UBE2L6, CTSH, PSMB10, PSME2, CD55, PECAM1, HLA-DRA, TGM2, EPB41, PLAU, LMO2, CORO1A, MMP12, IL7R, HLA-DMA, RGS3, LCN2, S100A11, WARS1, BTK, PI3, HCLS1, HIF1A, CD27, COL6A3, PDIA3, STAT1, FYN, PTPN6, TIMP1, PRMT1, BCL3, H2AX, HSP90AB1, TAPBP, JAK1, ATM, IFITM1, ATF5, ARID5A, ISG20, TAP2, SYK, POU2AF1, CD79A, MUC1, TNFRSF1B, CD53, ATF4, PARP1, TAP1, PSMB9, SERPINA1, CD19, CCL20, CD40, CCR1, CAV1, NUP210, CLU, IRF1, CSTA, SMAD9, CASP1, CEBPB, PSMB8, TRIM28, PTGDS, LYN, FOS, FLNA, PIM2, STAT3

Column: 12859_2016_886_MOESM3_ESM.xlsx-LE_CD_A_AND_UC_A_MAPPED-LE_CD_A_AND_UC_A_SYMBOL
Genes (64): ARID5A, IFITM1, CAV1, LYN, HSP90AB1, LMO2, CORO1A, CCR1, PDIA3, CSTA, CLU, TIMP1, PSME2, CTSH, PECAM1, PIM2, TAP1, H2AX, ATM, CASP1, S100A11, MUC1, ATF4, CCL20, UBE2L6, NUP210, LCN2, TRIM28, WARS1, PSMB10, HIF1A, CD55, CD27, TGM2, IRF1, CD40, PSMB8, PRMT1, CEBPB, FLNA, HLA-DRA, ISG20, TNFRSF1B, STAT3, PI3, POU2AF1, TAPBP, LCP1, PLAU, PTGDS, HLA-DMA, TAP2, SERPINA1, IL7R, CD79A, COL6A3, PSMB9, EPB41, HCLS1, MMP12, ATF5, RGS3, STAT1, CD53

Column: 12859_2016_886_MOESM3_ESM.xlsx-LE_CD_U_MAPPED-LE_CD_U_SYMBOL
Genes (52): PABPN1, COPS5, ANXA5, TMED7, BPTF, DYRK2, PKN2, ANK3, AHR, NCOA2, SREK1, SERP1, PIAS1, LGALS9, PIK3R1, EED, ARF4, CBFB, VCL, SDC2, PTGES3, CREB1, PRNP, CLTC, PTPN12, MAP3K7, BUD23, JUN, HDAC2, GRB2, SSR1, UBXN4, BNIP3L, NR3C2, KCTD12, CTSE, CASP3, NBN, YWHAZ, YY1, TNPO1, CHD1, NCK1, MAP3K5, HSP90AA1, PRKACB, IL6ST, EIF1AX, FKBP1A, EZH2, ACSL3, RAB2A

Column: 12859_2016_886_MOESM3_ESM.xlsx-LE_UC_U_MAPPED-LE_UC_U_SYMBOL
Genes (20): SERP1, PIK3R1, JUN, CREB1, ATP2B1, SSR1, CREBBP, NR3C2, YWHAZ, BPTF, NBN, YY1, MAP3K5, TNPO1, PRKACB, CHD1, MAP3K7, DYRK2, PTPN12, BNIP3L

Column: 12859_2016_886_MOESM3_ESM.xlsx-LE_CD_U_AND_UC_U_MAPPED-LE_CD_U_AND_UC_U_SYMBOL
Genes (18): MAP3K7, CHD1, BPTF, NBN, BNIP3L, JUN, YWHAZ, TNPO1, PTPN12, DYRK2, PRKACB, NR3C2, PIK3R1, CREB1, YY1, MAP3K5, SSR1, SERP1

Column: 12859_2016_886_MOESM3_ESM.xlsx-TOTAL_AFF_MAPPED-TOTAL_AFF_SYMBOL
Genes (297): ARID5A, ERBB2, PRMT1, PLOD2, AFF1, ITGB1, H2AX, BCL3, ATF2, CDK1, SP1, MLH1, THRA, SMAD9, ESRRB, MLLT3, RASSF1, UBC, SUMO4, CCR1, PSMB9, GRIN1, BDKRB1, PPP1CA, PTMA, PTK2B, CD27, PRKCE, STMN2, ACTN4, PSMB10, SIN3B, RUNX1, CREB1, POMC, ANK3, NR3C2, CAPN1, STAT6, ATP2B1, STAT5B, PIAS1, SMARCA4, HSP90AB1, PCK1, ATF5, POU2AF1, MUC1, HDAC2, EXPH5, FADD, CD5, SRI, PPARG, TP53, SP3, TERF1, JUP, NMI, ARHGDIA, TRIM28, JUN, HCLS1, HDAC1, FGF1, USP46, PTPN6, DMBT1, RGS3, AKAP13, PSME2, AKAP9, CD79A, STAT5A, E2F1, TNIK, SERPINA1, GSK3B, NCOA2, ACTN2, SIAH2, TIMP1, CALR, AKT1, GATA2, PIM2, IL2RB, EIF2AK2, CEBPB, PTPRR, SLC16A1, SMC3, TRADD, ESR2, HIF1A, NOS3, ITGB3, TAP2, PRKACA, KPNA1, RARA, TGFBR1, NUP210, CHD1, ZNF467, RACK1, NOS2, PTK2, TLN1, WARS1, GRK2, ACADM, RXRA, SELENBP1, DISC1, NCK1, IL6ST, JAK3, EGFR, KAT2B, PARP1, AHR, NOTCH3, ACTA1, MYB, CD55, FLT1, RSBN1, CSTA, GRB2, CCR5, GNAQ, APP, RNF11, CD53, THRB, TNFRSF1A, CTSH, SMAD4, APC, KDM5A, CALM1, CCNT1, PECAM1, DNMT1, LCK, THBS1, FGFR4, ABCB1, PTPN11, BCAS1, TAPBP, FN1, HMGA1, NRIP1, SMAD3, RUVBL2, MTMR11, ADRA1B, SMARCA2, ATM, MMP12, SOS1, UGDH, CREBBP, PI3, FYN, PLAU, EP300, GCA, PDGFRA, KLF5, PRKACB, PLCG1, EPB41, SEMA6A, AR, PJA2, S100A11, USP15, CASP1, TAP1, NEDD4L, GUCY2C, LRP2, CAST, FKBP1A, ABCB4, MTOR, TRAF6, GUCA2A, BRCA1, PTPN2, HDAC9, FHL2, TRAF2, SMAD2, TSHR, SIAH1, IL7R, BMX, TGM2, IRF1, CEBPA, ATF4, KPNA6, PXN, UBE2I, VHL, TNFRSF1B, BLTP1, YWHAQ, IGFBP5, YWHAZ, HDAC3, FLNA, EEF1A1, KAT5, STAT3, PRKCD, BTK, PSEN1, SUMO2, KDR, RB1, LZTR1, ABL1, NHERF1, NR3C1, MAPK1, KMT2A, PRKCA, GABBR1, PDIA3, CDS1, HDAC5, CASP3, TBP, CD40, RBPJ, JAK2, HAX1, SUMO1, PKN2, LCN2, MYC, NCOA1, PSMB8, FRYL, TERF2, VDR, PTGDS, IFITM1, RMND5A, RELA, EFNA1, ESR1, RHOA, PLAUR, CARM1, ATXN1, ISG20, CDK9, CAV1, MEP1A, CSE1L, NFKB1, PHLPP2, PPBP, HLA-DMA, STAT1, LMO2, CLU, LCP1, AP3B1, CORO1A, UBE2L6, SATB2, MXI1, CCL20, LYN, PSEN2, IKBKG, HLA-DRA, SYK, CD19, CCNT2, CTNNB1, VIPR1, SMARCB1, PIK3R1, FOS, JAK1, VIL1, COL6A3, SRC, SLC4A4

Column: 12859_2016_886_MOESM3_ESM.xlsx-TOTAL_UNAFF_MAPPED-TOTAL_UNAFF_SYMBOL
Genes (278): AR, PAPSS1, MLH1, FOXA2, CASP3, PARD3, SEMA6A, MAPK13, TP53, CANX, TSC2, TGFB1I1, DPYSL2, IKBKE, PABPN1, SSR1, BRCA1, NR1H3, EPB41, MEF2C, TSHR, DDX1, SOCS3, ANK3, AKAP13, DDX17, TRA2B, ERBB4, DYRK2, SUMO1, GNAQ, ARF4, BNIP3L, HIPK2, FES, PDE3A, TLE1, E2F1, PPID, TGFB1, CAVIN1, SLC9A1, HSPA9, CHD1, TGFBR1, CHD3, MARK2, EXPH5, WNK1, ABL1, PRMT1, ATM, UBE2D1, GAPDH, HNRNPR, GSK3B, IKBKB, NCOA2, SMARCE1, PLOD2, PPARG, H4C9, ESR2, CEBPB, FLNA, CCNE1, AKT1, PDPK1, TBP, RAB2A, EEF1A1, APP, PABPC1, KDR, MCC, VDR, TMED7, HDAC5, EPRS1, HSPA4, ACSL3, FOS, YY1, YBX1, GRB2, IL6ST, RMND5A, TFF1, NUCLEOLIN, NCOA1, SRC, PSMB9, RUVBL1, UBE2I, COPS5, SMAD2, H2AX, EIF4G1, LGALS9, CD44, PRKACA, CDK9, ATP2B1, PTGES3, SUZ12, NR3C2, CEP350, HSPG2, TNPO1, PCBP1, IKBKG, MAPKAPK2, HSPB1, PIK3R1, ELAVL1, STIP1, AHR, PRKAB1, HNRNPA1, THRA, STAT3, GABARAPL2, RPS6KA5, MAP3K7, STMN2, STAT6, PPP1R12A, PRKACB, THRB, TIAM1, ATR, DDX5, CDH2, IRAK1, HDAC4, CREB1, ESR1, RBBP4, TERF2, CREBBP, HNRNPC, SQSTM1, CARM1, RXRA, PTPRR, APC, PARD6A, ANXA5, CTNNB1, BUD23, CCN2, HSF1, PDGFRB, BAD, DNMT1, YWHAQ, CDK2, CALM1, SMAD9, ARNT, GABARAPL1, PKN2, RB1, TRAF6, EZH2, KAT5, MTOR, EIF2AK2, EIF4A1, HSP90AB1, CHUK, PSME3, CDS1, IGFBP3, DISC1, PTPN12, PTP4A2, SSRP1, SREK1, ANPEP, MYOF, HDAC2, CTSE, RACK1, KCTD12, IARS1, TUBB, PRNP, YWHAE, KDM5A, KAT2B, UBE2D3, UPF1, EGFR, EED, SMAD3, UBC, AHCYL1, HSPD1, MAP3K5, PJA2, MAP3K3, PIAS1, SYNPO, NKX2-1, XRCC6, SUMO2, SFPQ, PIN1, RUVBL2, TRIM21, HIPK3, CLIC4, CDK4, CLTC, HDAC1, FN1, BRD2, ENO1, GTF2F2, ITGA4, ESRRB, PXN, SRRM2, FKBP1A, SFN, MAP1LC3B, NCK1, SERPINB5, VCL, HSPA8, HSPA1L, ARHGEF17, CAD, SDC2, NCOA3, PARD6B, MYB, PRKAR1A, BPTF, RO60, HSP90AA1, MYCBP2, PRKCI, ZNF148, ERBB2, EP300, PLG, ADAM22, VHL, YWHAZ, NBN, HNRNPD, CIAO1, EIF1AX, UBXN4, JUN, COL5A2, ITGA5, HSPA5, SHC1, NPM1, CBFB, RPS3, F13A1, RARA, PARP1, MET, TERF1, TERT, RGS3, VCP, RECQL5, SP3, MTHFD2, SERP1, TRIM28, NR3C1

Column: 12859_2016_Article_886.nxml--Genes
Caption: identified by our optimisation algorithm have been identified in GWAS for CD and UC [**3**]  Mitocarta and autophagy genesAKAP9AKT1ATMBADBNIP3LNCOA2TAP1
Genes (7): TAP1, AKAP9, AKT1, ATM, BAD, BNIP3L, NCOA2
